Paper: PMC10759680
Source: Rummagene, which extracts columns of genes from supplementary tables. Genes are given as human symbols even where the study used another organism, and not in the table's order.

Column: 12864_2023_9863_MOESM4_ESM.xlsx-AF4-Unnamed_6
Caption: For the scenarios S2, S**4**  Additional file 4. “Variant Effect Prediction for cis- and trans-eQTLs identified in the skeletal muscle of pigs with threshold of 1% from the FDR”. Description: This file provides Variant Effect Prediction (VEP) information for all cis- and trans-eQTL (FDR < 0.01) identified in the scenarios S2, S3, S4, S6, S7, and S8. It includes detailed annotations and predictions on the functional consequences of genetic variants associated with gene expression regulation in the scenarios (FDR < 0.01)
Genes (1034): GLI4 KCTD7 COQ2 ABHD2 CPNE3 PRRT2 DYRK1B FYCO1 LMTK1 ZFR DPYSL4 C2CD5 SEPTIN8 PPP1CA ARHGEF2 TBC1D16 BHLHA15 ZNF511 GARS1 FASTKD5 UBFD1 LAP3 LPCAT3 STXBP1 CDHR4 ENTPD7 NAXD CDK7 FRMD8 OPTN SLC4A2 SCYL1 TGOLN2 SYT14 HSDL1 ATP1B2 SEPHS1 ZNF445 HIRIP3 VASP AKR1E2 TREM2 NUDT8 SPSB2 NCAPD3 BCR PECR DEXI MYRIP C5AR1 PDZD9 MIEF1 KAT7 CTTNBP2 TYROBP FBXL20 MYH15 IQSEC3 GOLT1B CERS2 PLIN4 DHX33 SLC30A5 ACTB SV2C AGAP2 ATM TMEM245 ITGA3 SIX5 ATN1 GPLD1 POMGNT2 SYMPK AKAP9 UCP2 SGIP1 EIPR1 IQCK SLC6A13 KRTCAP2 MYH8 ACKR5 ACTN2 ANKRD13B RIT1 TMEM150C CFL1 CFDP1 YPEL2 MYL12B KCNE3 ACTG2 CFL2 TMX4 DHRS7B CHRNA2 SCX CELSR1 GSDMD OTUB1 AK6 VPS16 SIAE VPS72 SLK ZBTB25 TBC1D17 ENDOV CPXM1 JRK ARHGAP20 OAS2 EHD1 TNNT1 XYLT2 COL17A1 UQCRB DMWD ZNF652 SEC31A MRPL9 TDRKH CPSF4 ANKRD54 UBE2B GORASP1 ACACA PTPRCAP SLC39A6 DCBLD2 ELOVL6 SCNM1 ADISSP LRRC45 ACAD8 RIPOR3 CNFN SETDB1 GAS2L2 EBF4 KAT5 AFAP1 TMEM11 FAM184B PTRH1 PPARA ZDHHC5 CMYA5 GANC MACROD1 MAT2A PISD EGF FAM180B TAF7 ZNF789 MTX1 FREY1 PTPRJ PAPSS1 PCDHGA4 RPS13 ABHD12 ZSCAN25 GRM3 DCAF11 ZNF250 PPM1E UQCC1 CENPX PDK2 SCRIB NUP160 XPO6 PLCD3 SGCA DNAJB13 PBX2 NRBP2 TSPOAP1 LRRC2 CELF1 COG4 GPAT3 MRPL48 ZFP91 ACY1 MTG1 C12orf57 NR1H3 ZC3H7A CDH13 SYCE1L B3GALNT2 WSCD1 CNOT7 ECHS1 FLCN COL25A1 DDRGK1 PPP1R15B OAS1 CAV1 CTNNAL1 ZNF619 ACTN1 CTNS WDR48 GGA2 TRA2A LZTFL1 PON1 TMEM42 HSPB2 FASTK CDK4 NOL12 CTSK ST7 PEX16 FZD5 LYSMD1 ACSF2 RUSC1 LARS2 AKT1S1 MROH6 FNBP4 SNX27 MAZ CEP43 KIAA1143 CCDC137 LY6E TMUB1 EXOC3 PXDN SLC4A11 AHR TECPR1 AKAP1 SLC9B2 TBC1D10C CALY PCBP4 DPM3 RPRD1A PSMC6 BAIAP2 B3GNT8 TRAPPC6A COL4A2 HSPG2 GRK2 CHPT1 APMAP CATSPERQ RDX LDHA SLC38A10 MLYCD CRYZ EIF1B LETM1 TRIM37 TAX1BP3 TIMMDC1 PCDH1 CEBPZOS C16orf46 MIER1 CEP20 PRKD3 TRNAU1AP C3AR1 BOP1 GBA1 PCMTD1 PCIF1 SRGAP3 CD302 GAR1 STOML3 ATRN FITM1 ADSL LEF1 CIAO1 RAB36 ITPRIPL2 LGALS3BP SGSH HSBP1 CDPF1 ATG5 PTPN6 KBTBD6 KIF1C KLC3 GPRC5B ZNF35 ZKSCAN5 TEPSIN HNRNPDL THBS3 CFLAR PDE6G C6 KCNC1 QRSL1 TSPAN9 FKBP4 SLC26A11 IQGAP2 CUL5 NNAT BNIPL RFFL AFF4 RRH CCDC61 SCRT1 C1orf74 TEAD4 C1QTNF4 PROSER1 SPATA20 NUBP1 RETSAT ADAM33 KIF22 UNC45B TOMM20 RASL10B CRP FAM167B CFAP418 GFOD1 C22orf23 ACKR1 CNST TRIM72 EIF2B1 ACTA2 SPEF1 AGBL2 USP48 HGS AP5S1 FDPS CKM TYW3 DYNLT5 SSRP1 CYP4V2 NMT1 SNX15 LIG3 UQCRFS1 NPR1 TUBB2B GPR162 MICU2 GPR61 AMPD2 OMA1 PHYH NDUFS8 ZNF16 DDX46 GNB3 BLCAP RORC RORA GATAD1 TOM1L2 SLC38A8 DPYD TBCE OSGEPL1 UTP20 LANCL2 CIZ1 SHARPIN AIP CISD2 TPI1 P4HA3 MROH1 PCNP ALAS1 UBQLN4 CD80 KDM5A ZFTRAF1 SAMD14 PHF20L1 THYN1 SIGLEC1 ZNF687 HGH1 TMEM192 PARP3 PCNX3 PTPRA MTMR7 SLC33A2 CYP2E1 EFEMP2 CACNG5 COTL1 ALS2CL TRPT1 C1orf56 TUBGCP2 HHLA2 KCNJ8 PITPNM1 XCR1 DTD1 PPP1R16B MFSD8 RILP ABLIM2 MBTPS1 SETD7 KIAA0232 AFDN ADCY8 KIF15 FGFRL1 WASHC1 ZNF532 CACNA1G BCL3 NKAPD1 C4orf54 ABI1 SNRNP200 CAV2 NEUROD6 ARL16 ACAT1 SIPA1 KPNA1 SIKE1 GGT5 PI4KB ZBTB35 OSGIN1 FMO1 ACOX3 FBXL6 NRIP2 ELOB STK32C GPAA1 ZNF207 FOSB OAZ3 EMC6 MAFF POLR3F SCD5 NPNT ENAH PPP2CA TTC21A LEAP2 SLC39A8 KIAA1549L PIH1D2 MARK4 PHB2 DHRS7 SYCE1 ITPA PCDH12 PAQR3 METAP1 AQP1 DTYMK BDP1 FNDC8 SPPL2A MINDY1 GPAT4 EXOSC7 ABHD4 PDYN EME1 ATG4B PPP1R13L ZSCAN29 PUF60 CADM3 CTSF DEPDC5 MCM10 SLC37A3 FDX1 ZNF706 EIF2AK2 CHAD ZNF251 EFNA1 PTK2B HADH GPR62 NAT10 ABHD14B TIPE2 TTC16 SGSM3 SACK1D DIAPH1 GRM2 SCAMP3 CORO6 TSPAN11 ARL5A SYT12 SORCS2 MTARC1 LIPA CD47 BUD31 CRY2 TMOD4 CLK2 TRAF3IP3 VEZF1 ALPK2 SNN ATMIN ZNF277 ASAP3 CCNC CYP2U1 IRF6 BNIP2 ERCC1 TMEM271 UQCRC2 ZNF672 GUCD1 PYGB EEF1D KAT14 PDE1C SLC50A1 PDHX BORCS7 FAM117A CDC25B NFKB1 TDRD6 CFAP46 CPSF1 ABRA UGGT2 MTERF3 RPS6KA2 PGM2L1 PRXL2C IFIT1 RNF14 JAM3 DAD1 CYP27B1 NRG4 NET1 MAPRE1 RPTOR TMEM127 ADCK5 PLA2G12A TIMM29 ADCYAP1R1 CABIN1 CLIP3 EXOSC4 PLEKHG6 TCIRG1 PYROXD1 PLAAT3 TBC1D7 COG7 YIPF2 ABHD18 HS3ST2 CCNYL1 CRYAB CYP51A1 INO80E RHPN1 G0S2 UTP25 CORO2B ASL GAK C18orf21 RAD52 PPME1 GTF2A2 CCNE2 ACBD4 CATSPER4 LY6H NATD1 ZDHHC3 CHST1 ITPRIP MEGF8 F2R SMG1 MGARP OPLAH TNFRSF1A ZYG11B UBOX5 ACER3 FBXO3 PRR15L DACT2 PLEKHA2 INKA1 LIMD2 B3GNT6 IQANK1 F2RL2 H2AC6 DLAT ENTREP3 DUSP23 KBTBD7 THAP12 ZDHHC2 MED9 CYC1 ZNF696 STMN4 FAM120B CD36 IFIT5 VPS26B ADI1 PHACTR1 METTL22 MED28 CASD1 PSMF1 OSTC LIN54 PPP1R9B EMG1 RTN4IP1 ALDH3A2 LZTS3 PYGO1 CAMTA2 SCN1B FERMT3 ELP2 MARVELD2 TFB2M RPL14 DNAAF9 SSR2 C2CD3 MUS81 FOXP4 RAD9A ADGRB1 INTS8 C1R RAB8A GPHA2 CLEC16A RND3 ACP2 ADAM8 C7 MYOM3 SAC3D1 PRR14L HSF1 DMPK HERC5 HEXIM2 TIMP4 ZBTB39 GRAMD1A RPS7 PRMT8 MYO18A RSRP1 MARK1 SYN2 BFAR CCDC9 SCARF1 ZNF197 PCED1A CCDC125 EPN2 ANKAR ABRAXAS1 SSH3 FTL SYCP3 NDUFC1 RELA PPP1R9A CD93 RRP9 UEVLD CST7 PCDHGA6 ARL1 ZNF335 DAP3 KMT5B GPALPP1 UCP3 COX15 DDX55 FBXO22 IFIT2 LRRC23 LYNX1 LARP7 ADAMTS12 CEBPZ PPP2R5B RBBP9 SLC41A3 DMAC2 MVP DGAT1 NDUFAF7 CFAP157 PRPF8 PRUNE1 UBA7 DCTN5 STK11IP STRADA BEND7 EHBP1L1 SPRN RTN2 APIP AKR1C1 C1S RPS6KB2 RNF149 KDSR FYRD1 FRAS1 MICALL1 C1QBP TMEM276 TSPAN10 COL1A1 ACTN3 CNOT11 GNRH2 TARS1 APP RBM15B CDC42EP2 HERC3 MAEA HDAC3 COX8A PTCD1 MRM2 HUS1 MCUB TAF9 CAPRIN1 GPIHBP1 ZNF280B PHLPP2 HSPA12B BLOC1S6 ZNF655 CAMK1G RHOBTB2 IFIT3 ABCC9 PAGR1 B3GAT1 MYO1E YTHDF1 ANKRD13D SMIM26 GSTK1 GADD45GIP1 CNKSR1 FOXJ2 SFI1 GAA MAP3K3 TRMT44 GNAZ PPM1N PANK2 MAPK8IP1 ACTN4 BOD1L1 ARL14EP TMEM161A C15orf61 HDGFL2 VAC14 SYNRG C1orf115 CLVS1 RAB28 EIF2AK1 COA4 NLE1 PLEC KCNJ11 GNAT2 ATG2A CRYBG1 MPC1 PCNX4 ATE1 MINDY4 CNTF NUDT1 TM2D1 LEPROTL1 ITFG2 GABBR1 TPM4 MED19 HLX MARCHF9 DNAJC4 NDUFAB1 AIMP2 RBM25 GYS1 TVP23A EPHX2 ELP1 PAAF1 ARNT PSMC3 TSNARE1 SEC23B TONSL SRRM2 ANKRD10 MXRA7 CUEDC1 RSPH14 TAOK2 MTARC2 RNF24 IL4R AGAP3 POLR1G ASS1 EPN3 MARCHF7 SACK1H ZC3H3 INMT TSPAN31 MTRF1 LSM8 DERA UVRAG SBK1 MYT1L MINDY2 SLC25A30 SMIM11 ETNPPL CD248 FCSK ALDH1L1 TSTD3P PTDSS1 THEM6 RSPH6A TMEM170A HEATR6 CLASP2 SLTM CLEC3B TRIM25 NUDT22 YBX3 ARHGAP35 P3H3 SLC47A2 TRAPPC12 PLA2G7 MAF1 NAALADL1 HIPK2 HNRNPD CMKLR1 RAD17 PIK3C3 S100A10 TXNDC11 SNX32 CENPB ARPC1B EMC7 LIMD1 MRS2 MOGAT1 NPTX1 ASPH GPSM3 NAPRT OXCT1 TRIM46 CCS CORO1B ANTXR2 CARS2 CASP10 MAPDA HINT3 EIF1AD VPS37A SEC24B ACSS1 AIRIM LUC7L RNASEH1 RECQL ARC WNK1 THBS2 PDE8B PDSS1 DNAJB4 KANSL3 MROH5 ZP2 UBAC2 ASPSCR1 ZNF133 HSPA9 ZC3H4 MET USP5 ABAT TSLIG1 TIGD5 DDX11 LUC7L2 CIITA SLC9B1 PNPO MMP28 MYBPC1 AS3MT NOTCH4 ARV1 GLB1L2 CASP6 TIMM8B BDH2 GVQW3 RAD23A STAM2 MRPS26 ZNF593OS GSTO2 ADAM10 DCAF1 MAPK15 GFUS ZNF623 ERCC2 CLSTN3 TPM1 GUCY1A1 LRP4 MYH4 ABCC8 ABHD14A PAOX ZFTA GPI CLU PCDHB7 SLC6A12 MRPS18C PYCR3 CALB2 OCIAD1 MON1B SMIM7 LRRC59 GGCX MTMR12 ENTPD3 CAPN1 EARS2 LCK TUFT1 CDC42SE1 ST3GAL6 GFRA4 ACSM5 APCS THAP9 LDAF1 ZNF7 ENO2 TBX10 GNA12 ANXA9 PTP4A3 PRPSAP2 LAMB3 TBC1D20 EIF4A3 DDB2 MECR

Column: 12864_2023_9863_MOESM4_ESM.xlsx-AF4-Unnamed_25
Genes (952): ABRAXAS1 DCBLD2 PPP2R5B PTPRJ TDRD6 CAMTA2 RETSAT C18orf21 CALB2 BDH2 PLAAT3 AGAP2 EFNA1 GNAT2 ABI1 TTC21A MYOM3 PPARA MYRIP DTD1 VAC14 MTMR12 RND3 FKBP4 MED9 TMEM170A CORO6 THBS2 LIG3 MARCHF9 KAT14 TIMM29 LPCAT3 CRYBG1 PISD PPM1N NPNT IFIT3 OPTN NAALADL1 ZNF35 OSGIN1 ERCC1 GORASP1 P4HA3 EPN2 CLEC3B PRKD3 GNA12 C16orf46 EMG1 LEAP2 GNAZ RSRP1 PDZD9 SCX BEND7 MARVELD2 TMEM245 NFKB1 RFFL CENPB ZNF7 COA4 PSMC6 TYROBP MYH4 ZNF133 MTARC1 CABIN1 SEC24B MYT1L RAB8A CHRNA2 BFAR ATE1 SGSM3 ACACA CYP4V2 QRSL1 FNDC8 LARS2 CCDC137 PPP1R9B ALS2CL DMPK KDSR HSF1 CADM3 ZDHHC2 EGF ACSM5 MRPS18C LEPROTL1 PTPRCAP TRA2A RBBP9 PRUNE1 TMEM11 USP5 ZDHHC3 YTHDF1 SLC38A8 DEPDC5 SNX32 ZSCAN29 LRRC45 ZKSCAN5 SCRIB UQCRC2 NLE1 LDAF1 PEX16 PPP1R16B SMIM26 LZTS3 STK32C GFRA4 ARL14EP THBS3 RPS6KA2 CCDC125 DLAT AGAP3 CARS2 FRAS1 ZNF789 PPME1 DDX55 MICALL1 CNOT7 ST7 METTL22 SLC9B1 C15orf61 TPI1 EHD1 CRYAB KIF1C HGS CAMK1G MED28 ZBTB35 NAXD RILP CELSR1 ELP2 ZNF696 POMGNT2 SYT12 ARHGAP35 ACTG2 UTP25 CFAP46 PIK3C3 LRRC23 PECR LIMD1 PTPRA CATSPERQ PLEC ATG4B ITPRIP IQSEC3 DNAJB4 MYH15 SLC6A12 ABHD4 UEVLD TONSL RRH TAOK2 TRAPPC12 CACNA1G LAMB3 PLA2G12A POLR3F LANCL2 PUF60 ITFG2 IFIT5 ZNF672 CIZ1 PNPO CD93 FMO1 GPIHBP1 KCNJ8 MAP3K3 ACY1 SYN2 GUCD1 DNAAF9 SHARPIN TBC1D17 ACOX3 UQCRB TIGD5 PCDH1 IQCK ACSF2 F2RL2 PLA2G7 RTN4IP1 GRK2 RUSC1 ZNF687 C12orf57 TRPT1 CYC1 TSPAN10 ANTXR2 PAGR1 RORC HSBP1 VEZF1 TVP23A MROH6 BUD31 AQP1 CORO2B HS3ST2 SSRP1 PRPF8 MED19 CRY2 TXNDC11 CPNE3 FBXO22 CYP27B1 SNN ACTA2 GPAA1 MAPK15 ENTREP3 SIKE1 SEPHS1 RPS6KB2 ARL16 SIPA1 ACTN3 SLC4A2 KCNC1 CTSF PYGO1 NAPRT NMT1 LUC7L IQGAP2 ACKR1 EARS2 TRMT44 PGM2L1 TNNT1 CCNC SYCP3 ASS1 SLC9B2 CLIP3 SIGLEC1 NAT10 LY6E GFOD1 B3GNT8 SMG1 BDP1 AFF4 RPS7 RASL10B KIAA1549L FZD5 TRIM37 SACK1D SPPL2A CERS2 ENAH TRIM72 MOGAT1 CCDC61 C1orf74 MINDY4 ANXA9 ZNF593OS SETDB1 LCK MYO18A CIITA MAEA PYGB ACKR5 SPRN C2CD5 ACER3 NRIP2 ITPA MAF1 CIAO1 PTCD1 STOML3 PRR15L CNFN NKAPD1 XPO6 RIPOR3 PRPSAP2 METAP1 UCP3 FDPS GNRH2 SEPTIN8 EEF1D HERC5 CTTNBP2 GFUS THAP12 ABRA DUSP23 SMIM11 SGCA BAIAP2 GANC NRG4 DIAPH1 ZNF16 ECHS1 KLC3 HHLA2 KMT5B AFDN KANSL3 ARPC1B TUBGCP2 ENO2 FAM120B PSMC3 TBCE TOM1L2 RNASEH1 ATM VPS72 PPP1R15B ARHGAP20 PARP3 NATD1 ADCK5 DNAJB13 SGSH MECR CFL2 PDSS1 THYN1 HSPA12B ABLIM2 ETNPPL ALPK2 RHOBTB2 ANKRD13D ZNF251 DHRS7B SCRT1 C1orf56 MBTPS1 MINDY2 TECPR1 PRMT8 SEC23B ARC MRPL48 TUBB2B AP5S1 PAQR3 CLVS1 XCR1 GLI4 ST3GAL6 TBC1D7 LIMD2 CRP UCP2 FASTK CMYA5 G0S2 SCN1B SACK1H ZC3H7A JRK XYLT2 PYCR3 CD80 TM2D1 LRRC2 CHAD PCDH12 HERC3 MMP28 MRPL9 TSPAN9 TMEM271 HSDL1 SLC41A3 ADAMTS12 MTRF1 RELA SV2C GLB1L2 TBX10 FAM184B PLEKHA2 SAMD14 BNIP2 ALDH1L1 JAM3 ZNF511 KCTD7 RDX PITPNM1 MROH1 PRR14L VPS26B POLR1G MAPK8IP1 TIMMDC1 TAF9 GPR61 ADCY8 ANKRD54 SLK SORCS2 FCSK FBXL6 ADAM33 COL17A1 GNB3 CASP10 ZFP91 PDK2 AK6 SPATA20 NUDT22 CDPF1 IL4R SFI1 CD302 ZNF532 NDUFC1 LRP4 ATG2A RRP9 AMPD2 SLC38A10 VPS16 DDB2 COL1A1 ABHD14A SPSB2 CNOT11 PLIN4 DDX11 ZC3H4 PON1 EHBP1L1 PPM1E ABHD18 INO80E FOXJ2 GBA1 TSPAN31 EPN3 LAP3 STAM2 MYO1E ZNF623 GYS1 CHST1 ABAT CCNE2 CDC42EP2 RHPN1 RAD52 RAD9A ABCC9 RSPH14 ELOVL6 ZBTB25 CD248 PDHX MYH8 KAT7 TBC1D10C TRAPPC6A SRGAP3 LSM8 PCNX4 PRRT2 GPRC5B PCED1A CEBPZ ADI1 CNST SSH3 BCL3 C22orf23 ZFR OAS1 CPSF4 CHPT1 MTX1 SSR2 COL4A2 WNK1 NPTX1 C1R DEXI MTG1 BCR SLC4A11 PCMTD1 ZNF250 TEAD4 SNRNP200 KCNJ11 PROSER1 ANKAR STK11IP FOSB SRRM2 STRADA AIP S100A10 CLSTN3 IRF6 PCDHGA6 ACTB SCARF1 GARS1 FLCN ASPSCR1 UBOX5 CUL5 CLU ZDHHC5 ARL5A NUBP1 YIPF2 ALAS1 OCIAD1 KCNE3 TIPE2 SBK1 SGIP1 CAV1 CYP2U1 COQ2 TRNAU1AP APP NCAPD3 TRAF3IP3 CPXM1 ZNF280B C6 FAM167B PHACTR1 IFIT2 CTNS TMEM150C LEF1 PCBP4 MACROD1 C7 VASP MROH5 RECQL INTS8 MAFF HUS1 ASAP3 UVRAG EBF4 LZTFL1 AKAP9 ANKRD13B GPAT4 UBFD1 TMEM161A PTP4A3 CLEC16A PCDHB7 GRM3 C1orf115 TMEM192 PRXL2C GAA FYRD1 THAP9 WDR48 ZNF197 DCTN5 CYP51A1 UBE2B ABHD12 BNIPL COX8A CFAP157 NUP160 STXBP1 PANK2 RIT1 DDX46 DAP3 BLCAP IQANK1 BOP1 RBM15B FBXO3 PPP1R9A UQCRFS1 AFAP1 FREY1 RNF149 EIPR1 SYCE1 OMA1 GPHA2 DGAT1 PCIF1 CTSK ACP2 AKT1S1 RAD23A CNKSR1 TARS1 GATAD1 MCUB WSCD1 BHLHA15 EIF1AD GSTO2 PAPSS1 HGH1 RPS13 ARNT ENTPD7 GGT5 TMEM276 ADISSP CAPN1 MFSD8 TFB2M FNBP4 GPSM3 EMC6 EME1 C2CD3 GPR162 LIN54 UQCC1 COL25A1 SYNRG ZSCAN25 ATN1 CDHR4 ELOB VPS37A PHLPP2 ACTN1 ITGA3 TMUB1 SLC37A3 CFLAR SLTM HDAC3 FERMT3 MAPDA ACBD4 MET GABBR1 CDC42SE1 HSPG2 ANKRD10 PPP1R13L BOD1L1 EIF2AK1 RAB36 ELP1 SLC26A11 SLC39A8 NPR1 EPHX2 ATRN C1QBP ADSL INKA1 ARL1 COG4 YPEL2 ZNF277 PDYN SLC39A6 ACSS1 MTMR7 CCNYL1 PXDN CRYZ OXCT1 MRPS26 SCNM1 NR1H3 DPM3 CYP2E1 ASPH SCYL1 PTDSS1 LYNX1 CATSPER4 ADGRB1 HNRNPD HSPA9 CDC25B KDM5A LGALS3BP NOL12 FASTKD5 MAZ DPYD DACT2 ACAT1 COG7 TTC16 CMKLR1 AKR1E2 PHYH ITPRIPL2 PDE6G OPLAH CNTF APIP KRTCAP2 ZBTB39 C1QTNF4 HEATR6 PAOX MARK1 CCDC9 ARV1 FRMD8 PLEKHG6 UBA7 GADD45GIP1 DCAF11 RSPH6A ABHD14B TSLIG1 PYROXD1 DCAF1 MARCHF7 APMAP B3GALNT2 ENDOV MTARC2 CEP20 ADCYAP1R1 C1S MRM2 TIMM8B ZNF619 B3GNT6 FOXP4 MARK4 TIMP4 UTP20 HIRIP3 PIH1D2 HDGFL2 SLC30A5 MLYCD KAT5 DTYMK CALY SYMPK ENTPD3 PAAF1 CORO1B SNX15 CCS GSDMD UNC45B KPNA1 ADAM8 PDE1C TMOD4 FBXL20 HLX SIAE TOMM20 LUC7L2 TMEM127 ATG5 CASP6 RORA TMEM42 GRAMD1A CLASP2 EIF2AK2 MTERF3 CASD1 ZNF652 ACTN4 LIPA HNRNPDL SLC33A2 MVP RAB28 KBTBD6 EXOC3 MYBPC1 UGGT2 ATP1B2 GPAT3 FAM180B ZNF445 SAC3D1 COX15 RTN2 DNAJC4 CD47 SETD7 SYT14 LETM1 GPLD1 ABCC8 ZYG11B CFAP418 FGFRL1 ZNF207 RNF24 GGA2 HIPK2 USP48 UBAC2 BORCS7 GAR1 OSGEPL1 COTL1 NDUFS8 KIF15 NDUFAF7 AIRIM PLCD3 CISD2 ABHD2 RNF14 LMTK1 CLK2 TSPOAP1 RPRD1A NEUROD6 SLC47A2 GGCX SLC50A1 CFDP1 SIX5 ZFTA AKAP1 MIER1 PCDHGA4 DMWD PHF20L1 ZNF655 OSTC ZNF335 MON1B PCNX3 UBQLN4 ARHGEF2 LRRC59 TSPAN11 ALDH3A2 TPM1 B3GAT1 TRIM25 EFEMP2 PCNP ZFTRAF1 CAPRIN1 CKM PTPN6 MYL12B GRM2 TDRKH GPR62 ASL GVQW3 DHX33 PDE8B PSMF1 CELF1 TAX1BP3 RAD17 EXOSC4 TUFT1 DPYSL4 H2AC6 MAPRE1 SLC6A13 LDHA CACNG5 SEC31A P3H3 RBM25 LY6H ERCC2 OAS2 MINDY1 AGBL2 RPTOR NDUFAB1 DMAC2 CEBPZOS MICU2 TAF7 SNX27 MCM10 DYRK1B CDK7 AS3MT STMN4 MRS2 HINT3 GAK ZC3H3 THEM6 PTK2B TCIRG1 TYW3 FAM117A MUS81 DERA F2R NRBP2 NET1 C4orf54 SLC25A30 HEXIM2 PI4KB TNFRSF1A YBX3 LARP7 DYNLT5 ACAD8 GAS2L2 CEP43 TRIM46

Column: 12864_2023_9863_MOESM2_ESM.xlsx-AF2-Unnamed_17
Caption: and trans-eQTLs of scenarios S3 and S7 overlapped by 94 to 100% with scenarios S**2**  Additional file 2. “Cis- and trans-eQTLs identified based on different scenarios of genomic data from pigs”. Description: This file presents the results of the expression quantitative trait loci (eQTLs) analyses for different scenarios (FDR < 0.01). It includes information on the eQTLs identified in each scenario, providing insights into the genetic variants associated with gene expression regulation. Furthermore, the information of the VEP is included to facilitate to understand the information about the cis- and trans-eQTLs
Genes (805): LGI4 CKM ACTN2 CFL2 UBQLN4 NAT10 NAALADL1 DDX46 ZNF532 MACROD1 POU2AF3 GAS2L2 LRP4 EMG1 PCYOX1L HNRNPDL USP5 ANKRD54 AFDN BCL3 VASP SYT12 SLC9B2 DLAT KAT7 TBC1D7 GSTK1 ZNF280B CAV1 ARV1 SLC25A30 TRAPPC6A CYP2U1 CCDC61 ACTG2 LETM1 PISD DDX11 ZC3H7A UBFD1 MTMR12 EHBP1L1 RAB28 SLC30A5 SLC41A3 TEAD4 PCNP CEP43 NOL12 UQCRFS1 CLU MTRF1 CTSF RAD17 MAPK15 KLC3 COG4 GALNT17 MMP28 VEZF1 CUL5 CARS2 CNKSR1 RTN2 DGAT1 PPP1R15B SCAMP3 GLB1L2 MED9 ADAMTS12 GPR162 MICALL1 ZNF696 CFAP157 ADAM10 HGS ETNPPL BDP1 C2CD3 ADCK5 LEF1 PSMC3 BLOC1S6 ASL ACOX3 VPS26B ZP2 BAIAP2 OAZ3 KIFC1 CEP20 ABAT HSF1 PPME1 SLC50A1 PRPF8 SPATA20 PYGB PLEC ABTB2 SGCA PLA2G7 S100A10 C7 SORCS2 WNK1 KCNJ11 TECPR1 RBM25 CHPT1 MRPL9 GATAD1 VPS16 ATM CELF1 CHST1 C5AR1 MECR RETSAT QRSL1 PARP3 ATP1B2 ZNF197 TREM2 MCUB MROH5 NPR1 TNNT1 AKR1E2 IQSEC3 ACTN1 GPLD1 SPPL2A ACBD4 AQP1 EIF1AD SYMPK STK32C PDE8B EPN3 ACER3 CASP6 ZDHHC2 UGGT2 PTP4A3 FRAS1 PAQR3 SNX32 HSPA9 TOMM20 CCNC MAPRE1 SMIM11 EXOSC7 APCS CLEC3B LSM8 LRRC23 DPYD PDYN BFAR SIKE1 ALDH3A2 TMEM271 KCNJ8 KAT14 C6 FLCN COA4 TVP23A AIRIM PIK3C3 PLA2G12A LIG3 C1orf74 FGFRL1 KDSR UQCRB UCP3 ABRAXAS1 SLC7A2 VOPP1 ASS1 ZFTRAF1 ADI1 PWWP2B MUS81 RADIL GFUS MVP ENO2 MTARC2 HUS1 AGAP2 PHF20L1 ELOVL6 SEPHS1 DNAJB4 CDC25B TRAPPC12 DERA JRK ARC THBS2 MAFF DCBLD2 ZNF16 PLEKHA2 FMO1 ZNF277 ARL14EP MROH6 DDRGK1 COX8A KANSL3 PPP1R13L PTK2B ASPSCR1 EMC7 SNX15 LMTK1 TPM1 RDX GRINA ZNF7 DMPK SLC38A10 NPNT EIF2AK1 ATG4B TSLIG1 CCDC137 PPP1R9B FDX1 LEPROTL1 BUD31 CLEC16A FRMD8 ACSF2 ENTPD7 RNASEH1 PTDSS1 CEBPZ MET F2R DEPDC5 ANKRD13D EME1 MGARP ABCC9 NPTX1 MON1B MYH8 LGALS3BP MRPL27 CYP51A1 FASTKD5 G0S2 ZBTB35 GGT5 TAF7 SCRIB GPAT3 AS3MT DIAPH1 KIAA1549L SLC39A8 PHACTR1 PTRH1 UTP20 SLK TMEM192 RELA SLC6A12 SBK1 EIPR1 ATG5 AFAP1 SYCE1 HIRIP3 SEPTIN8 MYH4 FOSB SCYL1 DNAAF9 C1S CYP2E1 TRIM46 MINDY2 MARCHF7 IL4R RPS7 COL25A1 PCBP4 TRIM37 LDHA FNBP4 HS3ST2 PNPO SGSH COL4A2 SACK1H ABHD4 MFSD8 ACSS1 ZNF251 DNAJC4 NDUFAB1 PECR KDM5A DYRK1B MYL12B EFEMP2 SIPA1 FAM81A TAX1BP3 CWF19L2 TNFRSF1A TRIM35 TIPE2 PSMC6 PITPNM1 MAF1 OPTN MINDY1 PPP1R16B GARS1 OCIAD1 TEPSIN GPIHBP1 TMUB1 IQANK1 CDC42EP2 ZNF672 MINDY4 ZKSCAN5 TFB2M ALS2CL DYNLT5 ZSCAN25 SMIM26 FAM117A CMYA5 AKAP9 MYT1L ADGRB1 ECHS1 RPS6KA2 EIF2AK2 C4orf54 PDHX ELOB IQGAP2 ELP2 MTG1 SLTM GRK2 CCDC125 LARS2 PXDN COL1A1 TBC1D17 ARL5A XPO6 ACAT1 ARPC1B PTPRA B3GNT8 INMT HEATR6 ITPA ADCYAP1R1 UQCC1 CLASP2 LUC7L B3GALNT2 ENAH OAS1 TARS1 UBE2B EIF1B GRAMD1A RBM15B ST7 APP TRIM25 CRHR2 ARNT MED28 CUEDC1 CFAP46 ADCY8 FKBP4 ITPRIPL2 CORO2B UBOX5 PRPSAP2 AMPD2 FAM180B GPI PPP2CA PEX16 KCTD7 WSCD1 ARHGAP20 CNST ZNF207 NET1 GRM2 ANKRD10 KIF15 CST7 C2CD5 TRA2A MYBPC1 ENTPD3 TCIRG1 MTERF3 SSR2 UNC45B RTN4IP1 ZNF511 ELP1 DUSP23 PRR14L GRM3 PYROXD1 CNFN CCDC9 MTARC1 MED19 NRIP2 TSPAN10 LAP3 TSPAN11 EXOC3 ACSM5 SPEF1 TMEM170A NUBP1 TMEM150C HIPK2 UQCRC2 BOD1L1 ITGA3 CIITA BOP1 PANK2 FUOM PRUNE1 YTHDF1 SYN2 LUC7L2 GGA2 TBC1D20 HADH ATP6V1C2 CPXM1 NEUROD6 SLC26A11 KPNA1 SLC33A2 PYGO1 CRY2 IFIT3 SEC31A RPS13 SMOX C1orf56 SLC6A13 HEXIM2 TUBGCP2 FOXM1 PTCD1 TMEM161A ZYG11B NFKB1 ZNF445 MARVELD2 FITM1 SIGLEC1 SCD5 C1orf115 TMEM272 OPLAH AP5S1 CDPF1 NRBP2 ZFP91 CAPRIN1 SAMD14 ZNF652 RORA FBXL20 LCK STK11IP LRRC59 GANC IFIT2 LRRC2 LY6E JAM3 ABI1 PRMT8 ARHGAP35 ATRN FAM120B THEM6 CNOT11 PLCD3 ACKR5 FNDC8 SLC37A3 LPCAT3 ADAM33 STMN4 MRPL48 BDH2 PGM2L1 ATG2A PTPRJ CNOT7 AHR CALY SEC24B CAPN1 PCDHGA6 CD47 METTL22 ABCC8 NLE1 BEND7 TRMT44 OSTC PCMTD1 FBXO3 C18orf21 RSRP1 DOCK9 CAV2 GNAZ CD248 PAAF1 ASAP3 DHX33 KMT5B RUSC1 GOLT1B LYNX1 MAVS CD80 HGH1 MOGAT1 ABLIM2 RORC GUCD1 UVRAG MYO18A P3H3 KAT5 PRXL2C STRADA GPAT4 ZC3H4 THYN1 PDE1C RAB8A GPAA1 DTD1 CPNE3 RPTOR TULP3 B3GAT1 OXCT1 SMG1 NDUFAF7 CYP27B1 MAZ IFIT1 ABHD18 UCP2 RHOBTB2 MYO1E ENDOV SIAE MLYCD SSRP1 PPP1R9A RHPN1 SLC39A6 CASP10 SYT14 LZTFL1 CMKLR1 PCNX4 OMA1 ALAS1 SHARPIN ADRA1A CABIN1 LDAF1 CALB2 ACTB EPN2 PPARA ZDHHC3 ZNF133 TM2D1 PAPSS1 ZNF335 ZNF655 TMEM245 AKAP1 EPHX2 TRNAU1AP TSPAN9 EIF4A3 CLIP3 CADM3 SUB1 EEF1D PHYH RIT1 FTL STOML3 CDHR4 RBBP9 LRRC45 C15orf61 GAA STAM2 ATE1 NUDT1 CIZ1 ZNF623 ACP2 DHRS7B MIER1 UTP25 TOM1L2 HSPG2 SETD7 COG7 GNAI3 MAP3K14 YBX3 YIPF2 MARK4 IQCK GLI4 TUBB2B PCDHB7 MTMR7 MYOM3 RAD52 CCNYL1 RRH DNAJB13 BNIPL BNIP2 TTC21A USP48 FOXP4 SETDB1 RND3 HNRNPD HERC3 IFIT5 KIF1C SGIP1 GGCX WDR48 FDPS TBX10 PHLPP2 LY6H SNX5 GSTO2 LAMB3 YPEL2 HSBP1 PPP2R5B PCDH12 HSDL1 CFLAR GABBR1 PCDHGA4 MBTPS1 ADSL MARK1 CFAP418 HDGFL2 PLAAT3 CTTNBP2 TRPT1 GFOD1 METAP1 ZFR LIN54 HHLA2 SGSM3 RIPOR3 ABRA MAEA GAK DCTN5 EARS2 DPYSL4 ZNF789 CYP4V2 BCR CDK7 CISD2 CFDP1 TUFT1 UBAC2 ALPK2 TSPOAP1 SNRNP200 GBA1 DACT2 PDK2 PPP1CA MRPS26 ABHD2 ACAD8 PUF60 RPRD1A KIAA1143 CAMK1G THAP12 LIPA RAD23A EBF4 EGF XYLT2 ANTXR2 TMEM11 LARP7 ZC3H3 POLR3F HINT3 PBX2 SNX27 SYNRG ZBTB25 LANCL2 ZNF250 ACTN4 CORO6 COQ2 ACY1 AP2A2 ZNRF2 AGBL2 GALNT15 TMX4 HSPA12B POMGNT2 P4HA3 SMIM7 ACTA2 MROH1 AFF4 CAMTA2 PSMF1 PTPRCAP GPHA2 KCNC1 FBXO22 TRIM72 KCNE3 CRP NAXD LIMD1 EHD1 GPR61 CCNE2 TMOD4 NUP160 ASPH OSGIN1 CELSR1 CDH13 ANKAR DAP3 ZNF687 HLX PAOX CLSTN3 CD93 ACACA PI4KB CRYZ SV2C CASD1 MYRIP LZTS3 PTPN6 MICU2 UEVLD TXNDC11 CACNA1G CACNG5 PCDH1

Column: 12864_2023_9863_MOESM2_ESM.xlsx-AF2-Unnamed_33
Genes (765): KIAA1549L ZFTRAF1 ENDOV RPS6KA2 PLEKHA2 KCNC1 ADI1 GFOD1 ATE1 ZNF280B SYNRG PPARA CNFN RUSC1 PCYOX1L QRSL1 MYOM3 CRP CWF19L2 PPP1R15B ACACA AGBL2 SNX27 EHD1 MTERF3 DOCK9 SIAE ZDHHC2 ACER3 CD248 FRMD8 EPN2 CDC42EP2 AFAP1 UBAC2 RBBP9 PLA2G12A ARV1 LDHA MYRIP SEPTIN8 SACK1H CLU MYT1L BCR ABCC9 ACTB STK11IP ZNF532 GPR162 DAP3 LRRC2 TRIM37 SLK HEXIM2 TOMM20 ADCY8 MAZ OPTN NPNT APP DNAAF9 SNX32 GATAD1 VPS26B GUCD1 CHST1 MYL12B CPXM1 NPR1 SYMPK ECHS1 CDK7 RORA RTN2 MECR GLB1L2 EEF1D PPP1R9A TRIM46 TARS1 SUB1 LIN54 STRADA SIKE1 AKAP1 ANKRD54 CD93 CCDC61 MBTPS1 MRPL27 SNRNP200 DCBLD2 PPP1R16B KLC3 TAF7 BDH2 HINT3 UBFD1 ZNF16 ANKRD10 TMEM245 GFUS OPLAH ABRA PXDN CEP43 PISD HSPA9 USP48 TSLIG1 TSPAN9 FBXL20 NRIP2 SLC6A13 MYBPC1 CD80 HERC3 C1S KAT5 IFIT5 GABBR1 SYN2 LEF1 DGAT1 SLC39A6 TMEM192 NAT10 SLC7A2 MAPRE1 DYRK1B NOL12 KPNA1 PIK3C3 ENAH G0S2 ZC3H4 SORCS2 STMN4 S100A10 ADAM33 MET GANC GPAT3 RORC FDPS MYO1E ABTB2 CHPT1 TMEM170A MYH8 ABCC8 PPP2R5B STK32C MLYCD GAA CLEC3B SETDB1 TIPE2 LAMB3 CCNC SEPHS1 KCNJ8 GALNT17 MTG1 FAM81A MINDY2 DLAT B3GALNT2 FMO1 FAM117A LYNX1 ZNF7 GPAA1 ARNT CYP2E1 ZDHHC3 TRPT1 ZC3H7A CACNA1G CMYA5 ZNF335 IQANK1 TEAD4 UCP2 GGCX MMP28 MROH6 HSBP1 UQCRFS1 GRAMD1A AIRIM ZNF277 C6 CRY2 ACSS1 ATG2A EMG1 PAAF1 PHLPP2 POLR3F C1orf115 CFAP46 ST7 NUP160 EIF2AK2 THBS2 LY6E MIER1 OMA1 KMT5B LSM8 NLE1 GRINA STAM2 EIF2AK1 SMOX CYP27B1 CIZ1 PI4KB C2CD3 SHARPIN DDX11 TBC1D7 COL1A1 CABIN1 HEATR6 MED19 TRIM72 ANKAR SIGLEC1 RAD17 MTMR7 MCUB HSF1 B3GAT1 TFB2M CCNYL1 COG4 ENO2 PHF20L1 DHX33 DYNLT5 ACTN1 HIRIP3 NPTX1 CARS2 SLC37A3 PDK2 MAEA CDPF1 ACKR5 XPO6 PTPN6 KAT7 DACT2 CNST PARP3 ZNF511 SNX15 ZC3H3 MROH1 AMPD2 SGIP1 SYT12 LUC7L F2R ZNRF2 LAP3 POMGNT2 CAMTA2 SEC31A TMUB1 BFAR LZTFL1 C18orf21 CUL5 FOXM1 ADCYAP1R1 CELF1 DDX46 RADIL HUS1 CISD2 KANSL3 ATG4B CMKLR1 UEVLD GALNT15 EXOC3 CADM3 IQCK HS3ST2 ATP6V1C2 TBC1D17 DERA PCMTD1 C7 JAM3 ABHD2 PTPRJ KDM5A LUC7L2 COG7 UNC45B ITPA NAALADL1 GBA1 METTL22 HNRNPD TSPOAP1 BNIPL SYT14 ACBD4 UCP3 FNDC8 ARPC1B BOD1L1 UTP25 GRM3 CNKSR1 LEPROTL1 RETSAT NAXD ACOX3 CLASP2 CNOT11 WNK1 CFAP418 PHYH ALS2CL GPLD1 SIPA1 TRAPPC12 LY6H EPN3 HIPK2 ASPSCR1 GLI4 DNAJB13 VEZF1 XYLT2 ZNF696 PUF60 CTTNBP2 ZNF251 SLC26A11 ITPRIPL2 ITGA3 NUBP1 CFL2 RBM15B TUBB2B ACTA2 CLIP3 RPTOR RAB28 CLEC16A SLTM ZNF687 CRHR2 C2CD5 EGF CIITA FGFRL1 ABHD4 RNASEH1 PYROXD1 PANK2 SLC38A10 LMTK1 YTHDF1 UGGT2 SLC30A5 CTSF MARK1 SLC33A2 RBM25 IL4R ASPH TECPR1 ZNF652 TVP23A CCDC125 P4HA3 ADSL TM2D1 PTP4A3 PGM2L1 EHBP1L1 SV2C GRK2 LRP4 GPAT4 UVRAG LGI4 THAP12 MRPS26 P3H3 TRIM35 LZTS3 EIF1AD AS3MT CORO6 KAT14 JRK CEBPZ IQGAP2 FBXO22 ABLIM2 SPPL2A ACY1 ARL14EP EFEMP2 PDHX OCIAD1 DPYD HHLA2 TMOD4 ATM HSDL1 CYP2U1 BAIAP2 ALPK2 MOGAT1 ETNPPL FRAS1 ZNF445 ACSM5 RELA MYH4 LETM1 ZNF197 CAV1 ZFR PWWP2B FKBP4 NET1 MVP ACAD8 AP2A2 OAS1 PCDH12 TMEM11 LIPA PSMC6 SGSH TSPAN10 PAQR3 PRPSAP2 ELOB PAOX PYGO1 DPYSL4 CYP51A1 PLA2G7 RTN4IP1 EARS2 SMIM26 C1orf56 PCDH1 CFLAR TRIM25 EME1 MUS81 GGT5 SCYL1 CLSTN3 FASTKD5 SSRP1 ZBTB25 FLCN SNX5 TRA2A CDC25B DMPK SETD7 HSPG2 PCDHGA4 AP5S1 TMEM271 ZNF250 HNRNPDL LGALS3BP OSTC SGCA SPATA20 NFKB1 MRPL48 FNBP4 DNAJC4 KIF15 MAFF ZYG11B SMIM11 POU2AF3 CALB2 ASAP3 PYGB DIAPH1 PTPRCAP HGS GNAI3 ABRAXAS1 RHOBTB2 MARCHF7 TAX1BP3 SGSM3 MAF1 WDR48 UQCRC2 PECR ZNF207 METAP1 MED28 MAPK15 AFF4 MON1B ABHD18 MTARC1 NDUFAB1 ALDH3A2 KCNE3 RSRP1 CASD1 RPS7 ANKRD13D CCDC137 CRYZ LRRC45 ADCK5 KIF1C ANTXR2 NRBP2 SLC9B2 MTMR12 CEP20 KIFC1 PCDHB7 MTARC2 BOP1 BDP1 DHRS7B LRRC23 COQ2 C4orf54 ENTPD3 LDAF1 EPHX2 GPHA2 BEND7 EIPR1 SLC6A12 MINDY1 ACTG2 ZBTB35 ALAS1 RAB8A GAS2L2 UQCRB EBF4 USP5 FOXP4 PLEC TSPAN11 ZKSCAN5 OSGIN1 ARL5A ACSF2 MARVELD2 LPCAT3 PCNP SMG1 GNAZ ASS1 THYN1 CCNE2 TUFT1 ABI1 PTDSS1 GSTO2 MRPL9 DEPDC5 LIMD1 BNIP2 AFDN ARHGAP35 TBX10 BCL3 TOM1L2 PITPNM1 CKM YBX3 ABAT LCK SLC25A30 ATP1B2 HSPA12B PEX16 KCTD7 PNPO FAM120B AQP1 LRRC59 IQSEC3 SCRIB CASP10 NEUROD6 TNNT1 PCNX4 OXCT1 DTD1 MYO18A CDHR4 HLX THEM6 ENTPD7 PHACTR1 TNFRSF1A HDGFL2 YIPF2 ELOVL6 MAVS ACAT1 PTCD1 RAD52 ZNF672 TMEM161A TPM1 ZNF133 SLC50A1 ZSCAN25 VOPP1 TXNDC11 MICALL1 PCDHGA6 SSR2 AKAP9 TMEM150C ARHGAP20 ATG5 ADAMTS12 TULP3 GRM2 CPNE3 CORO2B TUBGCP2 AGAP2 UBE2B ELP2 SEC24B COX8A GGA2 CD47 PRXL2C AKR1E2 ZNF623 ADRA1A SBK1 NDUFAF7 CAMK1G CFAP157 PPP1R9B UBOX5 HGH1 SLC41A3 GAK FUOM C1orf74 SAMD14 STOML3 CASP6 MINDY4 MED9 ADGRB1 TTC21A GPIHBP1 GPR61 TRMT44 FBXO3 PDYN ARC ASL MROH5 PDE1C MTRF1 LARP7 ZFP91 LARS2 RRH RIT1 MARK4 CAPN1 ACTN4 CALY ZNF789 B3GNT8 KDSR PDE8B CCDC9 DNAJB4 PPME1 RHPN1 LIG3 TRAPPC6A RIPOR3 SLC39A8 TMEM272 RPRD1A PSMF1 ELP1 COA4 NUDT1 PPP1R13L UTP20 PAPSS1 CAPRIN1 PTPRA RDX UBQLN4 PTK2B IFIT3 UQCC1 RPS13 ATRN COL25A1 MACROD1 CELSR1 CFDP1 GARS1 BUD31 PRUNE1 ZNF655 DUSP23 MAP3K14 PCBP4 ACP2 VASP VPS16 IFIT2 PLCD3 FOSB PRMT8 YPEL2 PRR14L COL4A2 WSCD1 CACNG5 CNOT7 CYP4V2 DCTN5 FAM180B PLAAT3 SYCE1 PRPF8 PSMC3 LANCL2 RAD23A MFSD8 KCNJ11 TRNAU1AP MICU2 TCIRG1 C15orf61 RND3
